Paper: PMC5069300
Gene lists read by software from the paper's tables and supplementary files (Rummagene). Names were converted to human gene symbols, whatever the organism studied; row order is not kept.

Column: 40262_2016_Article_403.nxml--Drugs
Caption: as hepatic enzymes that are inhibited or induced by these drugs. Tables 4 and **5**  Effect of abiraterone and enzalutamide on coadministrated drugsDextromethorphanCYP1A2CYP2C8PioglitazoneCYP2C9CYP2C19CYP3A4CYP2D6Caffeine
Genes (6): CYP1A2 CYP2C19 CYP2C8 CYP2C9 CYP2D6 CYP3A4
